Source: Rummagene, which extracts columns of genes from supplementary tables. Genes are given as human symbols even where the study used another organism, and not in the table's order.

Genes (66): GLRA1 PKIA CTRB1 AR CHRM5 PPARD RXRA CHRM4 OPRM1 SLC6A3 CHRM3 DRD2 DPP4 TOP2A AKR1B1 NOS2 NR3C1 CHRM1 HTR7 CA2 SLC6A4 ADRA1A HAS2 GABRA3 ADRB1 ADH1C PGR PTGS2 CALML5 F2R HTR2A HRH1 ADRA2A NCOA2 ESR1 KCNH2 GABRA1 CAT PIM1 PLAU NCOA1 SCN5A OPRD1 F7 PIK3CG LTA4H PTGS1 MAOB CHRNA7 ADRB2 ESR2 NR3C2 MBLAC1 KCNMA1 CASP3 MAOA PRSS1 CHRM2 CHRNA2 PRKACA F10 ADRA1B HSP90AB1 ADRA1D HTR3A SLC6A2
Column: 12575_2024_259_MOESM2_ESM.xls-Sheet1-Gene_name

Paper: PMC11687011
